Paper: PMC11377541
Gene lists read by software from the paper's tables and supplementary files (Rummagene). Names were converted to human gene symbols, whatever the organism studied; row order is not kept.

Column: 44318_2024_171_MOESM7_ESM.xlsx-IP_DCS2_PP2A-B2-Alternate_ID
Genes (8): KRT9 KRT10 CSN1S1 ALDOA KRT1 KRT2 ALB GLUD1

Column: 44318_2024_171_MOESM18_ESM.pdf-0-Unnamed_0
Genes (5): TBCD RP2 TBCC TBCE TBCCD1
